Paper: PMC8380418
Source: Rummagene, which extracts columns of genes from supplementary tables. Genes are given as human symbols even where the study used another organism, and not in the table's order.

Column: 40815_2021_Article_1157.nxml--A; 40815_2021_Article_1157.nxml--Unnamed_0
Caption: the distance from the Prominence to the origin at the same time [73]. Table **11**  Influence weights for a public health assessment systemC1C2C3C4C5C6C7C8C9C10C11C12C13C14C15C16C17C18C19
Genes (6): C5, C7, C6, C2, C3, C4A

Column: 40815_2021_Article_1157.nxml--Code_1
Caption: the distance from the Prominence to the origin at the same time [73]. Table **11**  Influence weights for a public health assessment systemC1C2C3C4C5C6C7C8C9C10C11C12C13C14C15C16C17C18C19
Genes (11): C4A, C6, SUPT20H, C9, C7, PLAC8, C2, C12orf57, BBS9, C5, C3
